Paper: PMC10895734
Gene lists read by software from the paper's tables and supplementary files (Rummagene). Names were converted to human gene symbols, whatever the organism studied; row order is not kept.

Column: 13059_2024_3187_MOESM3_ESM.pdf-10-Target
Genes (12): MYH9, LMNA, PEX3, LBR, SEC61B, LMNB1, NUP93, ACSL4, RANGAP1, RABGGTA, DYNC1H1, POGZ

Column: 13059_2024_3187_MOESM3_ESM.pdf-11-Target
Genes (11): MYH9, PEX3, POGZ, DYNC1H1, LBR, RABGGTA, SEC61B, NUP93, RANGAP1, LMNA, ACSL4

Column: 13059_2024_3187_MOESM3_ESM.pdf-12-Target
Genes (5): NUP93, RANGAP1, ASCL4, SEC61B, DYNC1H1
